Gene lists read by software from the paper's tables and supplementary files (Rummagene). Names were converted to human gene symbols, whatever the organism studied; row order is not kept.

Genes (43): CNGB1 CASP14 HTR7 MTG1 ALDH5A1 TNRC18 RABEP2 DGKG XKR8 ENKD1 UGT1A5 PLEC TACC2 PEX6 RNF216 ADGRL1 DNAH11 STK36 ZBTB5 KCNC3 ZNF646 PARL SBF2 LOXL4 OBSL1 COL6A3 NEK3 CALHM1 KLHL35 ZGLP1 RBP4 FHOD1 HDAC7 MELTF GOLIM4 HABP2 IFNA6 COL23A1 EPS15L1 MTSS2 TMEM44 CNTNAP4 OR8J3
Column: 12967_2023_4139_MOESM1_ESM.xlsx-all_byhand_hg19-Gene_refGene
Caption: performed exome sequencing, in which 46 variants in 45 genes were filtered (Additional file **1**)  Additional file 1. Table S1

Paper: PMC10131414
